Source: Rummagene, which extracts columns of genes from supplementary tables. Genes are given as human symbols even where the study used another organism, and not in the table's order.

Genes (344): ACLY, ADM, AIMP1, AKT2, ARNT, ASCL2, ASH2L, ATF3, ATM, B2M, BCCIP, BCL2A1, BCL2L11, BCL6, BCR, BID, BIRC6, BNIP2, BRAF, BTG2, BTG3, C11orf58, CALCR, CANX, CASP1, CASP10, CASP3, CASP4, CASP8, CASP9, CBX3, CCL3, CCNG1, CCNG2, CCNT1, CCR1, CCR2, CCR5, CD2, CD28, CD3D, CD47, CD5, CD69, CD74, CD83, CDC42, CDC42EP3, CDK5RAP1, CDK5RAP2, CDK6, CDK7, CDKN1A, CDKN1B, CEBPB, CFLAR, CHD1, CHD7, CKS1B, CKS2, CLEC7A, CNOT3, CNPPD1, CNTF, COX5A, CREB1, CREM, CSNK2A1, CTBP2, CTLA4, CTNNA1, CTNNB1, CTSB, CTSL, CTSS, CUL1, CX3CR1, CXCL16, CXCR4, CXCR5, CXXC1, CYCS, CYLD, DAPK1, DCLRE1C, DDB1, DDX3X, DFFA, DIABLO, DKC1, DNMT1, E2F3, E2F4, EED, EGR1, EGR2, EIF3D, EIF4B, EOMES, EPC2, ERCC1, ERCC5, ETS2, EWSR1, EZH2, FCGR2A, FCGR3A, FOS, FOXO3, FRAT1, GADD45A, GALC, GAR1, HDAC4, HES1, HEXB, HIF1A, HK2, HLA-A, HMGA1, HMGN2, HNRNPA2B1, HNRNPC, HNRNPD, HSP90AA1, HSP90AB1, HSP90B1, HSPA1L, HSPA9, HTATSF1, HTT, ICOS, ICOSLG, ID2, IFNAR1, IFNGR1, IGF2R, IGSF6, IKZF3, IL16, IL6R, IL6ST, INO80D, IRAG2, IRAK1, IRAK3, IRF1, IRF2, IRF4, ISG20, ITGAM, JAK1, JUN, KDM2B, KMT2A, KMT2C, KMT2E, KRAS, KRIT1, KRT10, LARP7, LDHA, LYN, MAF, MAFB, MALT1, MAP2K1, MAP3K1, MAP3K5, MAP3K7, MAPK1, MAPK8, MBTD1, MCL1, MCM3, MCM4, MDM2, MEF2C, METAP2, MOAP1, MSH2, MSH6, MTF2, MX1, MYCL, MYD88, NAIP, NAMPT, NBN, NCK1, NF1, NFATC2, NFKB1, NFKBIA, NHP2, NLRC4, NLRP3, NONO, NOP10, NOTCH2, NPM1, NR3C1, NR4A1, NR4A3, NRAS, NUMB, OGG1, OSM, PABPC1, PAFAH1B1, PAG1, PAK1, PARK7, PARP1, PBRM1, PCGF5, PDK1, PDPK1, PEA15, PGK1, PHC1, PHF1, PHF19, PIK3C2A, PIK3CA, PIK3R1, PLAT, PLAUR, PNMA1, PPIA, PPM1D, PPP1CA, PPP1CC, PPP1R15A, PPP1R8, PPP2R1B, PRKCB, PRKCH, PRPF8, PSMB2, PTEN, PTGES3, PTPRA, PTPRC, PTTG1, PURA, RAC2, RAD1, RAD21, RAD23B, RAD50, RAD51B, RAD51C, RAF1, RASA1, RBBP4, RBBP7, REL, RGS2, RHEB, RNASEL, RORA, RPA3, RPS5, RTCB, RTL10, RTL6, RTN4, RUNX3, S100A6, S1PR1, SARAF, SET, SHC1, SIAH1, SLC19A1, SLC25A3, SLC2A1, SLK, SLX4, SMAD3, SMAD4, SMARCA2, SMARCA5, SMARCC1, SMARCC2, SMNDC1, SNX3, SOD1, SOS1, SSB, STAT1, STAT3, STAT4, SYK, TAB2, TCF20, TDG, TERF1, TFCP2, TFDP1, TFRC, TGFBR1, TGIF1, THAP11, TICAM2, TINF2, TKFC, TLR1, TLR4, TLR8, TMED2, TNFRSF10B, TNFRSF10D, TNFSF8, TP53BP2, TP53INP1, TPP1, TRIM22, TRIM24, TRIM25, TRIM27, TRIM33, TRIM5, TSC2, TSG101, UQCRFS1, USP22, USP3, USP7, VEGFA, XIAP, XPO1, XRCC5, XRCC6, YWHAQ, YY1, YY1AP1, ZNF146, ZNF232, ZNF24, ZNF75D, ZSCAN25, ZSCAN32
Column: elife-104441-supp1.xlsx-F-Unnamed_1

Genes (97): ADM, APOBEC3G, ARNT, ASH2L, ATF3, ATM, BAP1, BCL2L11, BCL6, BNIP2, BNIP3L, BRAF, CALCR, CASP10, CBX3, CCL3, CCR2, CD47, CD69, CD74, CD83, CDK5RAP1, CHD1, CNOT3, CREB1, CTBP2, CTLA4, CTSB, CX3CR1, CXCR4, CXXC1, CYLD, DAPK1, DCLRE1C, DDB1, EOMES, ERCC5, EZH2, FCGR2A, FOS, FRAT1, HLA-A, HMGA1, HPSE, IFNAR1, IGF2R, IL16, IRF1, IRF2, IRF4, JUN, KDM2B, LYN, MAP3K7, MAPK8, MCM3, MX1, NAIP, NCK1, NFKB1, NFKBIA, NLRC4, NONO, NR4A3, OGG1, PAK1, PARP1, PHF1, PPIA, PPP1CA, PPP1R15A, PTPRA, RAD1, RAD50, RASA1, RGS2, RNASEL, SERTAD1, SLC19A1, SLC2A1, SMARCC2, SSB, TCF20, TFCP2, TLR1, TLR4, TLR8, TP53INP1, TRIM27, TRIM5, TSC2, TSG101, XIAP, XPO1, YY1AP1, ZNF146, ZNF24
Column: elife-104441-supp1.xlsx-G-Unnamed_2

Paper: PMC12061480
